Paper: PMC11201280
Gene lists read by software from the paper's tables and supplementary files (Rummagene). Names were converted to human gene symbols, whatever the organism studied; row order is not kept.

Column: biomedicines-12-01243.nxml-Table_1-Gene
Genes (7): ZNF74, MYOM2, TBC1D9, DOCK1, ADAT1, CHAC1, TANGO2
